Source: Rummagene, which extracts columns of genes from supplementary tables. Genes are given as human symbols even where the study used another organism, and not in the table's order.

Genes (20): GAPDH, IL10, IL12A, IL17A, IL18, IL6, IL7, MAVS, MT-CO2, NLRP3, PTGER1, PTGER3, PTGER4, RIGI, TLR1, TLR2, TLR3, TLR4, TLR5, TLR7
Column: 40463_2020_Article_428.nxml--Primer
Caption: (Applied Biosystems, Foster City, CA, USA). Primers used for qRT-PCR are shown in Table **1**  Primers used for qRT-PCRVP1IFN-αRIG-IMAVSNLRP3TLR1TLR2TLR3TLR4TLR5TLR7TNF-αIL-6IL-1βNF-κBIL-7IL-10IL-12AIL-17AIL-18COX2EP1EP2EP3EP4GAPDH

Paper: PMC7268328
